Paper: PMC10312892
Source: Rummagene, which extracts columns of genes from supplementary tables. Genes are given as human symbols even where the study used another organism, and not in the table's order.

Column: media-1.pdf-1-Unnamed_2
Caption: diet score, while robust to the effects of collinearity between genes (Figure 2 and **Supplementary Figure S1**)
Genes (18): COLEC11, UVSSA, BTBD19, XRCC2, HYPK, MBIP, UQCC6, SLC25A17, SERPINI2, DXO, PNPLA7, SLX1B, INPP5B, LRIG2, CCDC157, CC2D2B, PIGBOS1, IGSF5

Column: media-1.pdf-2-LSM5
Caption: diet score, while robust to the effects of collinearity between genes (Figure 2 and **Supplementary Figure S1**)
Genes (15): FANCG, TCHP, CD40, AIMP1, ZNF827, C14orf132, FOXD4L6, KIF26A, F2R, ZFP69, ZNF559-ZNF177, SKA3, MPO, TMUB1, TCIM

Column: media-1.pdf-10-Unnamed_3
Caption: diet score, while robust to the effects of collinearity between genes (Figure 2 and **Supplementary Figure S1**)
Genes (6): COLEC11, IGSF5, CD40, AIMP1, BTBD19, INPP5B

Column: media-1.pdf-10-Unnamed_4
Caption: diet score, while robust to the effects of collinearity between genes (Figure 2 and **Supplementary Figure S1**)
Genes (5): COLEC11, INPP5B, LRIG2, UQCC6, BTBD19

Column: media-1.pdf-10-C12orf73
Caption: diet score, while robust to the effects of collinearity between genes (Figure 2 and **Supplementary Figure S1**)
Genes (9): LRIG2, MBIP, PIGBOS1, F2R, SERPINI2, FANCG, TCHP, CC2D2B, ZFP69

Column: media-1.pdf-10-C14orf132
Caption: diet score, while robust to the effects of collinearity between genes (Figure 2 and **Supplementary Figure S1**)
Genes (11): CC2D2B, ZNF827, FANCG, LSM5, SLC25A17, TCIM, PIGBOS1, DXO, CCDC157, HYPK, PNPLA7

Column: media-1.pdf-10-CBWD3
Caption: diet score, while robust to the effects of collinearity between genes (Figure 2 and **Supplementary Figure S1**)
Genes (7): HYPK, TCHP, PNPLA7, TMUB1, F2R, CCDC157, MBIP
